Source: Rummagene, which extracts columns of genes from supplementary tables. Genes are given as human symbols even where the study used another organism, and not in the table's order.

Genes (10): VPS37B VPS37D VPS37A STAM2 HGS VPS28 TSG101 VPS37C STAM MVB12A
Column: pnas.2418751122.sapp.pdf-0-Gene_Symbol

Genes (10): VPS25 MVB12B CHMP1B CHMP3 CHMP2A CHMP1A SNF8 CHMP4A CHMP2B VPS36
Column: pnas.2418751122.sapp.pdf-1-MVB12A

Genes (10): CHMP4B DIS3 PDCD6IP IST1 RAB27A CHMP7 CHMP6 CHMP4C VPS4A CHMP5
Column: pnas.2418751122.sapp.pdf-2-CHMP4B

Genes (11): ANXA1 CD63 EXOSC10 CD81 ANXA2 EXOSC8 HSP90AA1 CD9 HSPA4 ANXA5 PNPT1
Column: pnas.2418751122.sapp.pdf-3-EXOSC8

Genes (7): THBS1 FLOT2 FN1 POSTN ICAM1 ANXA5 FLOT1
Column: pnas.2418751122.sapp.pdf-4-ANXA5

Paper: PMC11725905
